Gene lists read by software from the paper's tables and supplementary files (Rummagene). Names were converted to human gene symbols, whatever the organism studied; row order is not kept.

Genes (33): APMAP SLC2A5 RAB10 TECR CD1A EMC1 SCAMP2 SLC3A2 ITGAX ESYT1 TBXAS1 RAB5A CPM GGT1 TM9SF4 CCDC47 SLC1A5 EFR3A ANPEP TCIRG1 GGT5 ATP1A1 ATP1B1 CD74 VAPA PTPRC ITGAL ITGB2 CD1C SEL1L ATP6V1B1 CAP1 RAP2A
Column: 12953_2016_Article_95.nxml--Name
Caption: analysis and database searching was used to comparatively profile the membrane protein expression of THP-**1**  Identified major proteins increased/decreased in response to HKTB stimulationGGT5ANPEPB*15SEL1LSLC3A2VAPACD74C20orf3ITGALSLC2A5GGT1ATP1B1ITGAXTM9SF4CPMCD1APTPRCSLC1A5RAB10RAP2ATCIRG1KIAA0090TBXAS1ATP1A1CD1CHLA-DR15TECRCCDC47RAB5AITGB2ATP6V1B1EFR3AESYT1SCAMP2CAP1

Paper: PMC4782377
